Paper: PMC11237165
Source: Rummagene, which extracts columns of genes from supplementary tables. Genes are given as human symbols even where the study used another organism, and not in the table's order.

Column: Table2.DOCX-0-gene
Genes (153): ABI3, ACTB, ACTG1, ANP32B, ANXA1, ANXA5, ANXA6, APOBEC3G, AQP3, ARHGAP15, ARPC5L, ATP5PB, BIRC3, C1orf56, CAPZA1, CCL3, CCL3L3, CCL4, CCL4L2, CCL5, CD40LG, CD48, CD52, CD53, CD63, CD74, CD8A, CD8B, CDC42, CDC42SE1, CHST12, CLEC2B, CLIC1, CMC1, CMPK1, CORO1A, COTL1, CRIP1, CST3, CST7, CTSC, CTSW, CXCR4, CXCR6, DNAJB1, DUSP1, DUSP2, EEF1A1, EEF1B2, EEF2, EIF3E, ENO1, ETS1, FABP5, FASLG, FOS, FOSB, FTH1, FTL, FXYD5, FYN, GIMAP7, GPR183, GZMA, GZMH, GZMK, GZMM, HCST, HLA-DPA1, HLA-DPB1, HLA-DQB1, HLA-DRA, HLA-DRB1, HLA-DRB5, HNRNPH1, HOPX, HSPA5, ID2, IFITM1, IFNG, IL2RG, IL7R, INTS6, ITGB1, ITM2A, JUN, KLF2, KLRB1, KLRD1, KLRG1, LAG3, LDHA, LDHB, LSP1, LTB, MATK, MCL1, MCUB, MIF, MT1X, MT2A, MYL12A, MYL12B, NACA, NAP1L1, NBEAL1, NCOR2, NCR3, NKG7, NOP53, NOSIP, NPM1, PABPC1, PGK1, PIK3R1, PIP4K2A, PKM, PLP2, PPP1CB, PRDM1, PRF1, PYHIN1, RAC2, RBIS, RGCC, RGS1, RNASET2, RUNX3, S100A11, S100A4, S100A8, SAT1, SH2D1A, SLC2A3, SOCS3, STK17A, STK17B, SYTL3, TIGIT, TIMP1, TNFAIP3, TNRC6B, TPT1, TRADD, TRAF3IP3, TSC22D3, TYROBP, UQCRB, VIM, XCL1, XCL2, ZFP36L2, ZNF90

Column: Table3.DOCX-0-features
Genes (18): ANP32B, ANXA5, C1orf56, CLIC1, CMPK1, CST3, ENO1, FTL, GZMH, IL7R, KLF2, KLRB1, LDHA, NACA, PGK1, PIK3R1, PIP4K2A, PPP1CB
